Paper: PMC11494721
Source: Rummagene, which extracts columns of genes from supplementary tables. Genes are given as human symbols even where the study used another organism, and not in the table's order.

Column: TACS_28_2418332.nxml-Table_1-Kinesins
Genes (9): KIF3A KIF5A KIF1A KIF5B KIF18A KIF5C KIF20B KIF20A KIF11
